Paper: PMC11261017
Gene lists read by software from the paper's tables and supplementary files (Rummagene). Names were converted to human gene symbols, whatever the organism studied; row order is not kept.

Column: main.nxml-Table_2-Clinical_factor
Genes (6): CAT GNAS INS LEP NUCB2 SOD1
